Source: Rummagene, which extracts columns of genes from supplementary tables. Genes are given as human symbols even where the study used another organism, and not in the table's order.

Genes (203): PIGC ACVR1B GCLM PAPOLG PIK3C2B CSNK1G1 MAPK1 KMT2E GCH1 UBE2G2 CERT1 SEPHS2 MPO UBE2W NAMPT ACSL5 TNNI3K DUSP16 GK3 MAN1C1 MASTL TTBK2 GMPS AURKA SRPK2 UXS1 PARP10 PPIG PRAG1 STK17B ABL1 ACSL1 COQ3 CYLD OXCT2 PIM3 PARP12 RIOK2 GCNT1 DGKH PEAK1 UBE2N UAP1 PTK2B REV3L TAF1 PLOD1 MAP4K4 RIPK2 KANSL3 IRAK2 PHKA1 PIP4K2B INPP4A DSTYK SYK NLN CSAD AGPS CREBBP PIK3CG PHKA2 TARS2 SSH2 ALDH18A1 PDE6D NDUFB1 CNP KAT6B NDUFS4 JAK3 GCNT2 DUSP3 ADSL ATP10A USP15 PLA2G15 HNMT POLR3K LSS IL18BP SIK3 MAN1A2 USP12 KMT2C NSD1 PADI1 TPST1 B4GALT1 UBE2D1 LYN PDHX ATP2B1 TPST2 MAP3K5 PTPN22 ULK1 PTPN7 KAT2A FER AMPD3 RPS6KC1 ADCY7 PPM1A PARP14 LAP3 MCEE IGF1R LIMK2 NKTR GFM2 STK10 PRUNE1 PANK2 NDUFA9 STK16 UBE2I EHMT1 GALNT2 KARS1 STK17A ATP10D ILK PPP2CA FKBP14 SGK1 FARS2 PPM1M EIF2AK2 RIPK1 CKB PASK INPPL1 MAN2A2 NT5C2 NARS2 NMT1 ATP5MC3 UBE2E1 PRKACA PIK3R4 CPOX GUCY1A1 PLCL2 ABAT MKNK2 USP4 ST3GAL4 ACSL3 TRPM2 CDC25A PTPN2 CERK ATP6V0A1 GALNT3 DNMT3A EIF2AK4 UBE2J1 NPL IKBKB ENTPD1 PARP2 DPH5 PPP3CC INSR PARP16 PTPN4 SSH1 NCOA1 ADH5 CYP1B1 ALOX15B TLK2 PDPK1 NMNAT1 MAP3K3 CHKA AGPAT5 TNIK USP10 CFAP126 ENPP2 ACACA BLVRA USP37 USP34 PARP9 AMD1 PIP5K1A PDK2 PRPF4 BDH1 NT5C3A NCOA3 OXSM BCAT2 USP21 TMLHE MAST3 POLR3C EPHB4 HCK ATP6V1C1
Column: 5906819.f2.csv--Gene_Symbol
Caption: A list of all metabolic genes identified in the MDM dataset  Click here for additional data file

Paper: PMC6083555
